Paper: PMC5695598
Source: Rummagene, which extracts columns of genes from supplementary tables. Genes are given as human symbols even where the study used another organism, and not in the table's order.

Column: pone.0186808.s005.xlsx-Feuil1-Unnamed_0
Caption: ALAN. Geographical coordinate and measurement details for each site are given as supplementary material (**S1 Table**)  Database of irradiance measurements.The location of sampling sites, date and time of measurement, and irradiance values under clear and overcast skies during moonless nights are given.(XLSX)  Click here for additional data file
Genes (15): RPS16, RPS19, RPS24, FAU, RPS25, HTR1E, RPS21, RPS27, RPS29, RPS13, RPS28, RPS17, RPS15, RPS18, RPS23
